Paper: PMC9547573 (part 1 of 3)
Source: Rummagene, which extracts columns of genes from supplementary tables. Genes are given as human symbols even where the study used another organism, and not in the table's order.

Column: 41467_2022_Article_33623.nxml--Gene
Caption: Each qRT-PCR reaction was performed in triplicate using the primer pairs detailed in Table **2**  Forward and reverse primers used for qRT-PCRDAPL1GAPDHGATA3HAVCR1HNF4AHOXD11LHX1PARAXISSIX1SIX2TMEM-100WNT4
Genes (11): DAPL1, GAPDH, GATA3, HAVCR1, HNF4A, HOXD11, LHX1, SIX1, SIX2, TCF15, WNT4

Column: 41467_2022_33623_MOESM6_ESM.xlsx-Figure_1D-Figure_1D
Caption: Source Data
Genes (8): DAPL1, HOXD11, LHX1, SIX1, SIX2, TCF15, TMEM100, WNT4

Column: 41467_2022_33623_MOESM3_ESM.xlsx-Cluster_1-Gene
Caption: The resulting D**1**  Supplementary Data 1
Genes (106): ALYREF, ANAPC11, AURKB, BIRC5, BUB3, CDCA3, CDCA4, CDK1, CDT1, CENPF, CENPH, CENPK, CENPM, CENPN, CENPV, CENPW, CKS1B, CKS2, CLSPN, CMC2, DEK, DLGAP5, DNMT1, DTYMK, DUSP1, DUT, EGR1, ERH, FABP5, FBXO5, FEN1, FOS, GGH, GMNN, H1-1, H1-10, H1-2, H1-3, H1-4, H1-5, H2AC20, H2AX, H2AZ1, H2AZ2, H4C3, HMGB1, HMGB2, HMGN2, HNRNPAB, HSP90AA1, IER2, ITGB3BP, JUNB, KIF20B, KIF22, KIFC1, KPNA2, MACROH2A1, MAD2L1, MCM7, MKI67, MND1, MYBL2, NASP, NCAPG, NDC80, NUCKS1, NUF2, NUSAP1, ORC6, PA2G4, PBK, PCLAF, PCNA, PSIP1, PSMC3, PTTG1, RAD51AP1, RANBP1, RRM1, RRM2, SIVA1, SMC4, SNRNP25, SNRPB, SNRPG, SPC25, SRRM1, SRSF2, SRSF7, STMN1, SUPT16H, TK1, TMSB15A, TOP2A, TPX2, TUBA1B, TUBB, TUBB4B, TYMS, UBC, UBE2C, UBE2S, UBE2T, VRK1, ZWINT

Column: 41467_2022_33623_MOESM3_ESM.xlsx-Cluster_2-Gene
Caption: The resulting D**1**  Supplementary Data 1
Genes (84): ADGRG2, AGT, ANXA2, APOE, BCAM, BST2, BTG2, CADM1, CALM1, CAST, CD24, CD63, CD9, CDKN1C, CEBPD, CHMP1B, CITED2, CLDN4, CLIC1, COTL1, CST3, CXXC5, CYBA, DBI, DUSP1, EGFL7, EMID1, EMX2, EPCAM, EPHX1, GADD45B, HES1, HLA-C, HOXB7, HOXD1, ID2, ID4, IFITM1, IGFBP2, IGFBP4, IGFBP5, IGFBP7, ITM2B, JAG1, JUNB, KHDRBS3, KLF6, KLK6, KRT18, KRT8, LHX1, LYPD6B, NKAIN4, NLRP1, NR2F6, PAX2, PDLIM1, PKDCC, PRICKLE1, PRPH, RGS2, RGS4, S100A1, S100A4, S100A6, SAT1, SCT, SCUBE3, SLC16A3, SLC32A1, SLC3A2, SOCS3, SPINT2, TFPI2, TM7SF2, TRIM27, TSC22D1, TSC22D3, TUBA1A, TUBB2B, UCHL1, UCP2, UNCX, VAMP8

Column: 41467_2022_33623_MOESM3_ESM.xlsx-Cluster_3-Gene
Caption: The resulting D**1**  Supplementary Data 1
Genes (14): CCN2, COL1A1, DES, GPC3, NPW, PCOLCE, RGS5, ROBO2, S100A10, SPATS2L, SSR3, TPM2, UBE2E3, VIM

Column: 41467_2022_33623_MOESM3_ESM.xlsx-Cluster_4-Gene
Caption: The resulting D**1**  Supplementary Data 1
Genes (34): CDC6, CDCA7, CDT1, CHEK1, CLSPN, DEK, DHFR, DTL, DUT, E2F1, FEN1, GINS2, GMNN, HELLS, MCM10, MCM3, MCM4, MCM5, MCM6, MCM7, MSH6, NASP, ORC6, PCLAF, PCNA, POLD3, RFC2, RFC4, SLBP, SNRNP25, TK1, TYMS, UHRF1, UNG

Column: 41467_2022_33623_MOESM3_ESM.xlsx-Cluster_5-Gene
Caption: The resulting D**1**  Supplementary Data 1
Genes (68): A2M, ACTB, AFF3, BGN, C12orf57, CALD1, CCN1, CDC42EP5, CLMP, CNN2, COL1A1, COL1A2, COL3A1, COL6A2, CTHRC1, EMILIN1, EMP3, EVA1B, FAM89A, FHL3, GLT8D2, GNG11, HAPLN1, HEY1, HGF, ID1, IGDCC3, IL11RA, LDB2, LGALS1, LGALS3, LIMA1, LIMCH1, LMO4, MAGED2, MARCKS, MFAP4, MSX1, MSX2, MYL9, OAF, OLFML3, PCDH18, PCDH9, PCOLCE, PDGFRA, PIK3R1, POSTN, PRRX1, PRRX2, PTH1R, PTN, RARRES2, RHOBTB3, S100A11, SERPINF1, SERPINH1, STOM, TAGLN, TCF12, THSD7A, TNC, TPD52L1, TPM2, TPM4, TWIST1, UBE2E3, VIM

Column: 41467_2022_33623_MOESM3_ESM.xlsx-Cluster_6-Gene
Caption: The resulting D**1**  Supplementary Data 1
Genes (80): ANAPC15, ANP32E, ATP5F1B, ATP5MF, BANF1, BIRC5, BNIP3, CALM3, CCNB1, CCNB2, CCT5, CDC20, CDKN3, CENPF, COX8A, CSRP2, DCTN3, DLGAP5, DTYMK, DYNLL1, EIF5A, FOXC2, GNG5, GPX4, H2AZ1, H2AZ2, HDGF, HMGB1, HMGB2, HMGB3, HMGN1, HMGN2, HMMR, HNRNPA2B1, HNRNPH3, HNRNPK, HNRNPM, HSP90AA1, HSP90B1, ILF2, LDHA, LSM4, LSM5, MORF4L2, MRFAP1, MRPL51, NDUFB4, NDUFC1, NUCKS1, NUF2, OAZ1, ODC1, POLR2L, POMP, PPP1R14B, PRDX1, PSMA4, PSMA7, PSMB3, PSMB6, PSME2, PTMS, PTTG1, RAN, SEM1, SFPQ, SLIRP, STMN1, TMSB10, TMSB4X, TOP1, TPX2, TROAP, TUBA1B, TUBA1C, UBB, UBE2S, UBL5, UQCR10, YWHAE

Column: 41467_2022_33623_MOESM3_ESM.xlsx-Cluster_7-Gene
Caption: The resulting D**1**  Supplementary Data 1
Genes (144): A2M, ACAT2, ACTB, AFF3, ANXA6, APCDD1, B2M, BAALC, BASP1, BGN, C12orf57, CALD1, CCN1, CCN2, CCND1, CDC42EP5, CLEC1A, CLMP, CNN2, CNN3, COL1A1, COL1A2, COL25A1, COL3A1, COL5A2, COL6A1, COL6A2, COXFA4, CPE, CPED1, CRTAP, CTHRC1, CXCL14, CYTL1, DACT3, DDAH2, DDR2, DKK1, EDNRA, EMCN, EMILIN1, EML4, EMP3, EPB41L2, EVA1B, FAM89A, FANCL, FBLN1, FDFT1, FDPS, FHL3, FILIP1L, FLRT2, FRZB, FTL, GAS2, GLT8D2, GNB4, GNG11, H4C3, HMGA2, HMGCS1, HNRNPH3, HOXA10, ID1, IDI1, IGDCC3, IL11RA, ISG15, ITGA4, JUN, JUND, LDB2, LGALS1, LGALS3, LIMA1, LIMCH1, LIX1, LMO4, LRRC17, MAB21L2, MAGED2, MAP1B, MAP1LC3A, MARCKS, MDFI, MECOM, MEIS2, METTL9, MFAP2, MFAP4, MME, MSMO1, MSX1, MSX2, MYL12A, MYL12B, MYL9, NEFL, NEFM, NFIB, NME4, OAF, OLFML3, PALLD, PAPSS1, PCDH18, PCDH9, PCOLCE, PDGFRA, PMAIP1, POSTN, PRRX1, PRRX2, PTH1R, PTN, RAP1B, RARRES2, S100A11, SELENOM, SERPINF1, SERPINH1, SGK1, SNAI2, SQLE, TAC1, TAGLN, TCF12, TGFBI, THSD7A, THY1, TLE5, TNC, TPM2, TPM4, TUBB6, TWIST1, VCAM1, VCL, VEGFD, VIM, ZEB1, ZFHX4, ZNF106

Column: 41467_2022_33623_MOESM3_ESM.xlsx-Cluster_8-Gene
Caption: The resulting D**1**  Supplementary Data 1
Genes (197): ACTB, ANP32E, ARHGAP11A, ARHGEF39, ARL6IP1, ASF1B, ASPM, ATP5F1B, AURKA, AURKB, BANF1, BCL2L12, BIRC5, BORA, BRD8, BUB1, BUB1B, BUB3, CALM2, CALM3, CCDC18, CCDC34, CCNA2, CCNB1, CCNB2, CCNF, CCT5, CD9, CDC20, CDC25C, CDC27, CDCA2, CDCA3, CDCA8, CDK1, CDKN3, CENPA, CENPE, CENPF, CENPN, CENPW, CEP55, CEP70, CHEK2, CKAP2, CKAP2L, CKAP5, CKS1B, CKS2, CMC2, CNIH4, COX17, COX8A, CYCS, DBF4, DCAF7, DCTN3, DDX39A, DEPDC1, DEPDC1B, DLGAP5, DTYMK, DYNLL1, ECT2, EEF1AKMT2, EMC9, ERH, FAM110A, FBXO5, FOXM1, G2E3, GAS2L3, GGH, GLRX5, GOT1, GPSM2, GRK6, GTF2A2, GTSE1, H1-10, H2AX, H2AZ1, H2AZ2, HJURP, HMG20B, HMGB1, HMGB2, HMGB3, HMGN2, HMMR, HNRNPA2B1, HP1BP3, HSP90AA1, HSP90B1, HSPA1A, ILF2, IMMP1L, INCENP, ISCA2, JPT1, KIF11, KIF14, KIF15, KIF18A, KIF20A, KIF20B, KIF22, KIF23, KIF2C, KIF4A, KIF5B, KIFC1, KMT5A, KNL1, KNSTRN, KPNA2, LBR, LDHA, LMNB1, LSM5, MAD2L1, MDH1, MIS18BP1, MKI67, MORF4L2, MRPL51, MXD3, MYEF2, MZT1, NCAPD2, NCAPG, NCAPH, NDC80, NDE1, NEK2, NUCKS1, NUDCD2, NUF2, NUSAP1, OIP5, PARPBP, PBK, PHF19, PIF1, PIMREG, PLGRKT, PLIN3, PLK1, PPP1R35, PRC1, PRPSAP1, PSIP1, PSRC1, PTMS, PTTG1, RACGAP1, RAD21, RAN, RBM8A, REEP4, RHEB, RNF26, RNF5, RTKN2, RUVBL2, SACK1D, SAPCD2, SCLT1, SGO1, SGO2, SKA2, SMC2, SMC4, SPA17, SPAG5, SPC25, SPDL1, STMN1, TACC3, TIPE1, TOP2A, TPX2, TRIOBP, TROAP, TTK, TUBA1A, TUBA1B, TUBA1C, TUBB, TUBB4B, UBALD2, UBB, UBC, UBE2C, UBE2S, UBE2T, VDAC3

Column: 41467_2022_33623_MOESM3_ESM.xlsx-Cluster_9-Gene
Caption: The resulting D**1**  Supplementary Data 1
Genes (10): HAPLN1, MT1E, MT1G, MT1X, MT2A, NPW, PCOLCE, RGS5, S100A10, VIM

Column: 41467_2022_33623_MOESM3_ESM.xlsx-Cluster_10-Gene
Caption: The resulting D**1**  Supplementary Data 1
Genes (130): ADD3, ANKRD11, ARHGAP5, ARID1A, ARID3A, ARL4C, ARL6IP1, ASPM, ATRX, B4GALT1, BAZ1B, BDP1, BIRC5, BPTF, BRD3, BRD4, C1orf56, CAPZA1, CBX5, CCDC88A, CCNI, CDC42SE1, CELF1, CENPE, CENPF, CEP350, CEP78, CKAP5, CSDE1, CTBP1, CTNNB1, DACH1, DHFR, DLGAP5, EGR1, EIF2S3, EIF4EBP2, EIF4G2, ENAH, ERGIC3, FADS1, FANCD2, FKBP9, GOLGA4, GTF2I, GTSE1, H1-1, H1-3, H4C3, HDAC2, HDGFL3, HMGA2, HNRNPH1, HNRNPUL1, HOXC10, HOXC8, HP1BP3, IGDCC3, IGF2BP2, IPO5, IRF2BP2, KHSRP, KIF14, KIF20B, KIF23, KIF5B, KMT2E, KPNB1, KTN1, LRRC75A, MAN1A2, MDM4, MEX3A, MIS18BP1, MKI67, MT-CO2, MT-CO3, MT-ND1, MT-ND2, MT-ND4, MT-ND5, MYBL2, MYH10, MYO10, NCAPD2, NIPBL, NPEPPS, NR2F2, NUCKS1, OSBPL8, PABPC1, PAX2, PCBP2, PCM1, PLK1, PPP1CB, PPP2R1A, PTP4A2, PXDN, RAD21, RB1CC1, RDH10, ROCK1, ROCK2, SET, SETD5, SGO2, SLC39A6, SLIT2, SLK, SMC1A, SMC4, SOX11, SYNE2, TCAF1, TCF4, TNRC6B, TOP2A, TOR1AIP2, TP53, TPX2, TRA2A, TTC3, UBE2C, UBE2S, USP1, ZFP36L1, ZKSCAN1, ZNF292, ZNF462

Column: 41467_2022_33623_MOESM3_ESM.xlsx-Cluster_11-Gene
Caption: The resulting D**1**  Supplementary Data 1
Genes (120): ABCG2, ACSL4, ADGRL4, AIG1, ALDH2, AP1M2, AP1S2, APCDD1, APOE, ATP10D, ATP1B1, AVP, BASP1, BCAM, BIN1, BMP7, BST2, C2CD4B, CADM1, CAMK2N1, CCDC85B, CD47, CD9, CDKN1A, CHCHD10, CLDN11, CLDN23, CLDN7, CLINT1, COL4A1, COL4A2, CSTB, CTHRC1, CYB5A, DBI, DKK1, DMKN, DUSP1, EGFL7, EMX2, EPCAM, EVA1B, FAM181B, FLI1, GADD45B, GFRA1, GNG11, GYPC, HOXD1, ID4, IGFBP3, IGFBP5, IGFBP7, IL4I1, KCNE5, KHDRBS3, KIAA1217, KLK6, KRT18, KTN1, LHX1, LITAF, LY6E, LYPD1, LYPD6B, MAP1B, MBNL2, MMD, NEBL, NFE2L3, NFKBIA, NPDC1, OLFM3, PAX2, PCDH17, PDLIM1, PLS1, PRCP, PRDX6, PRICKLE1, PRPH, RAB11FIP2, RAB25, RARRES2, RBM38, S100A13, S100A4, S100A6, S100A9, SAT1, SCT, SCUBE3, SCX, SEMA6A, SERPINE2, SH3YL1, SKIL, SLC25A5, SLC8A1, SOD3, SOX4, SPINT1, SPINT2, SPON1, SUCO, TFAP2A, TFPI2, THBS1, TINAGL1, TM7SF2, TMC6, TMEM59L, TPBG, TPD52L1, TSPAN1, TUBB2B, UCHL1, UCP2, VAMP8, YBX3

Column: 41467_2022_33623_MOESM3_ESM.xlsx-Cluster_13-Gene
Caption: The resulting D**1**  Supplementary Data 1
Genes (125): ADCY2, AFF4, AGRN, ANKRD36C, ARFGAP1, ARGLU1, ARID1B, ATM, ATRX, BAZ2B, BLTP1, BRAF, CACNB4, CCDC14, CCND2, CCNL2, CDK10, CEP78, CHD9, CLSTN1, COL1A1, DDX17, DMXL2, DNM1, DYNC1H1, EPHB3, FBN2, FBXL19, FLNA, FLNB, FRMD4A, FUS, GJC1, GOLGA4, GOLGA8A, GTF2I, HELLS, HMGA2, HNRNPU, HOXB3, HOXC8, HOXD9, HSPG2, IGF2BP1, INTS1, INTS6, KANSL1, KMT2C, LENG8, LPCAT1, LPP, LUC7L3, MARCHF6, MDM4, MKLN1, MRC2, MSI2, MT-ATP6, MT-ATP8, MT-CO1, MT-CO2, MT-CO3, MT-CYB, MT-ND1, MT-ND2, MT-ND3, MT-ND4, MT-ND4L, MT-ND5, MT-ND6, N4BP2L2, NFATC2IP, NISCH, NKTR, OBSCN, OGA, PCED1A, PCNX4, PCSK5, PHIP, PIGQ, PLCG1, PLCG2, PLOD1, PLPPR3, PLXNA3, PLXNB2, PNISR, PRRC2A, PRRC2B, PRTG, PUM2, PXDN, RBM5, RSRP1, SACS, SEC61A1, SFPQ, SLC38A2, SLIT1, SLIT3, SMG1, SMO, SORL1, SUGP2, SYMPK, SYNE2, TANC1, TAOK1, TMEM245, TNRC6B, TRIM44, TSC2, TSHZ2, UBR5, VCAN, WDR27, WDR6, WSB1, ZMYM2, ZNF117, ZNF292, ZNF431, ZNF445, ZNF638

Column: 41467_2022_33623_MOESM3_ESM.xlsx-Cluster_14-Gene
Caption: The resulting D**1**  Supplementary Data 1
Genes (26): AMD1, CCDC80, CCNL2, CHD9, CSKMT, ELF3, H2AC11, H2BC15, H2BC9, HES1, HEXIM1, IER5, IER5L, INTS6, JUN, LUC7L3, MAFB, PCDH10, PIK3R3, PLCG2, PLK2, PPP1R10, RND3, SAT1, SOX4, TLE4

Column: 41467_2022_33623_MOESM3_ESM.xlsx-Cluster_15-Gene
Caption: The resulting D**1**  Supplementary Data 1
Genes (75): AURKA, AURKB, BIRC5, BNIP3, BUB1, BUB3, CALM2, CALM3, CCNA2, CCNB1, CCNB2, CDC20, CDCA3, CDCA8, CDK1, CDKN3, CENPA, CENPW, CKS1B, CKS2, DLGAP5, DYNLL1, ENO1, H1-10, H2AX, H2AZ1, H2AZ2, HMGB1, HMGB2, HMGB3, HMGN1, HMGN2, JPT1, KIF2C, KIFC1, KPNA2, LDHA, LSM3, MAD2L1, MIF, NUSAP1, OIP5, PBK, PCLAF, PHPT1, PIMREG, PKM, PLK1, PSRC1, PTTG1, RAN, RANBP1, RPL13A, RPL27A, RPL31, RPL35, SKA2, SNRPB, SNRPD2, SNRPE, SRP9, STMN1, TMSB10, TMSB15A, TOP2A, TPI1, TUBA1B, TUBA1C, TUBB, TUBB4B, TYMS, UBE2C, UBE2S, UBE2T, YBX1

Column: 41467_2022_33623_MOESM3_ESM.xlsx-Cluster_16-Gene
Caption: The resulting D**1**  Supplementary Data 1
Genes (22): APOE, CCND1, CCT5, CD63, COL9A3, EMP3, FABP5, FBLN1, HEBP1, HSP90AA1, LIX1, MEF2C, METRN, NME1, OAF, PAX3, PMEL, RARRES2, SCRG1, SPARC, TGFBI, TMSB4X

Column: 41467_2022_33623_MOESM4_ESM.xlsx-Cluster_0-Gene
Caption: The resulting D13 and D13 + 14 pooled replicate libraries resolved 19,956 and 15,85**2**  Supplementary Data 2
Genes (219): ADAMTS6, AFF3, AKAP12, ANGPTL4, AP3S1, ASPN, ASXL3, AUTS2, BEX3, BMP5, BOC, C12orf57, C1orf54, CALCRL, CALD1, CCDC80, CCND1, CDC42EP5, CDH11, CDH2, CDO1, CHST2, CIRBP, CLDN11, CLMP, CNN3, CNRIP1, CNTN3, COL1A1, COL1A2, COL25A1, COL3A1, COL5A1, COL5A2, COL6A2, COXFA4L2, CPE, CRABP1, CRABP2, CSRP2, CTSC, CTSK, CXCL12, CYTL1, DACT3, DCN, DDIT4, DKK1, DMD, EBF3, EBPL, EDNRA, EEF1D, EFNA5, EIF3E, EIF3F, EMCN, EMP3, ENC1, ETV1, EVL, FAT3, FAT4, FBLN1, FBN2, FIBIN, FLRT2, FN1, FSTL1, FZD2, GAS1, GAS2, GLT8D2, GRP, GULP1, H3-3B, HGF, HMGA2, HNRNPA1, HOXA10, HOXA11, HOXD10, HOXD11, ID1, ID3, IFI44, IFI44L, IFITM3, IGF1, IGFBP5, IL11RA, INHBA, ISLR, ITGA8, JAM2, KAT6B, KCNE4, KCNE5, KCNJ2, KCTD12, LAYN, LDB2, LGALS1, LIMCH1, LITAF, LRP1B, LRRC17, LRRC4C, MAB21L1, MAB21L2, MAP1B, MARCKS, MARCKSL1, MARVELD1, MDFI, MDK, MEIS1, MEIS2, MEOX1, MEST, MEX3B, MFAP2, MFAP4, MMP2, NACA, NAP1L1, NAV3, NCAM1, NDN, NELL2, NFIA, NNAT, NOVA1, NPM1, OAF, OGFRL1, OGN, OLFM2, OLFML3, PARM1, PCDH18, PCDH7, PCDH9, PCOLCE, PCP4, PDGFRA, PDZRN4, PHACTR2, PHLDA1, PLEKHO1, PLK2, PLPP3, PLPPR3, PLS3, PMEPA1, POSTN, PRRX1, PRRX2, PRSS12, PTGFR, PTX3, RASL11B, RBFOX2, RBMS3, RFLNB, RPL10, RPL13A, RPL15, RPL21, RPL22, RPL23, RPL23A, RPL24, RPL27, RPL27A, RPL3, RPL30, RPL35A, RPL6, RPL7, RPLP2, RPS11, RPS12, RPS15A, RPS16, RPS19, RPS20, RPS3, RRBP1, SCX, SELENOM, SELENOP, SEPTIN6, SERPINH1, SESN3, SFRP2, SIX1, SLITRK6, SNAI2, SOSTDC1, SOX11, SOX6, SPARCL1, SPOCK3, SSR2, SULT1E1, TBX3, TMEM98, TNMD, TPBG, TPM2, TRIL, TTC3, TWIST1, VIM, WSB1, ZFHX4, ZFP36L1, ZNF703

Column: 41467_2022_33623_MOESM4_ESM.xlsx-Cluster_1-Gene
Caption: The resulting D13 and D13 + 14 pooled replicate libraries resolved 19,956 and 15,85**2**  Supplementary Data 2
Genes (615): A4GALT, ABCC6, ABHD11, ABHD14B, ABRACL, ACAA1, ACAA2, ACADS, ACADVL, ACAT1, ACMSD, ACO2, ACOT13, ACP5, ACSM2A, ACSM2B, ACSM3, ACY3, ADH5, ADH6, ADI1, AEBP1, AFP, AGPAT2, AGPAT3, AGT, AGTRAP, AIFM1, AIG1, AK4, AKR1C3, AKR7A2, ALDH1A1, ALDH2, ALDH6A1, AMN, ANK3, ANPEP, ANXA4, APLP2, APOA1, APOE, APOM, APRT, AQP3, AQP6, ARHGAP18, ARID3A, ARL1, ARL6IP5, ARLN, ARPC3, ASAH1, ASRGL1, ASS1, ATOX1, ATP1B1, ATP1B3, ATP5F1B, ATP5F1C, ATP5F1D, ATP5IF1, ATP5MC1, ATP5MC3, ATP5ME, ATP5MK, ATP5PD, ATP5PF, ATP6AP1, ATP6V1F, ATP6V1G1, ATRAID, AZGP1, BCAM, BCAP31, BCAT2, BDH2, BEX2, BHLHE40, BHMT, BIN1, BKGD, BLVRA, BLVRB, BMP4, BNIP3, BPHL, BRI3, BSG, BTG2, C12orf75, C19orf33, C1QTNF12, C1orf210, CA2, CALM1, CALM3, CAMK2N1, CAPG, CAPZA2, CARHSP1, CCDC198, CCNG1, CD151, CD164, CD24, CD46, CD63, CD68, CD9, CDH16, CDH6, CDHR5, CDK2AP2, CDKN1C, CEBPD, CERS2, CHCHD10, CHPT1, CHST13, CIB1, CIDEB, CISD1, CITED2, CKB, CLDN10, CLDN19, CLDN2, CLDN3, CLDN4, CLDN6, CLDN7, CLEC18A, CLEC18B, CLEC18C, CLIC1, CLPTM1L, CLRN3, CLU, CNDP2, COA1, COA3, COBLL1, COL18A1, COMT, COX17, COX5A, COX5B, COX6A1, COX7B, CRYAB, CRYL1, CRYZ, CST3, CSTB, CTSA, CTSB, CTSD, CTSL, CTSV, CTSZ, CUBN, CXADR, CXCL14, CXXC5, CYB5A, CYB5R3, CYBA, CYC1, CYP27A1, CYS1, CYSTM1, DAB2, DBI, DBNDD1, DCDC2, DCPH1, DDT, DHRS1, DHRS4L2, DMTN, DNPH1, DPEP1, DPP4, DPY30, DPYS, DSEL, DUSP9, DYNC2LI1, DYNLT1, EBP, ECH1, ECHDC2, ECHS1, ECI1, ECI2, EIF1, EIF6, ELF3, EMID1, EMX2, ENPP3, ENTPD2, ENTPD5, EPCAM, EPHX2, EPS8L2, ERBB3, ERI3, ERICH5, ESPN, ETFA, ETFB, ETHE1, EZR, F10, F12, F2RL1, FABP3, FAHD1, FAM107B, FAM131C, FAM20C, FBP1, FCRLB, FGFR3, FGFR4, FJX1, FKBP2, FLRT3, FMO1, FOLR1, FTCD, FTH1, FTL, FUCA2, FUOM, FXYD2, GAL3ST1, GALE, GALM, GATM, GCHFR, GDF15, GFER, GGH, GGT1, GHITM, GIPC2, GJB1, GK, GLRX, GLS, GLTPD2, GLYAT, GLYATL1, GNG11, GOT1, GPD1, GPHRB, GPR137B, GPR160, GPX3, GPX4, GRN, GRTP1, GSTK1, GSTM4, GSTO1, GSTP1, GUSB, HAGH, HDHD3, HES1, HES4, HEXA, HEXB, HGD, HHLA2, HIBADH, HINT1, HLA-A, HLA-C, HMGCL, HNF1B, HNF4A, HOOK1, HOOK2, HOXB7, HPN, HSD17B14, HSDL2, HSPB1, HSPE1, IER2, IER3IP1, IGFBP7, IL32, IMPA2, IRX3, ITM2B, JUN, JUNB, KCNJ15, KGD4, KIF12, KIF21A, KLF6, KLHDC8B, KLK1, KRT18, KRT19, KRT8, LACTB2, LAMP2, LAMTOR2, LAMTOR5, LDHB, LEFTY1, LGALS2, LGMN, LHX1, LMAN2, LPCAT3, LRP2, LRPAP1, LRRC19, LSR, LTC4S, MAP1LC3B, MAP7, MAPK3, MARCHF9, MARVELD3, MCCD1, MCUR1, MDH1, METRNL, METTL27, METTL9, MGAT4B, MGMT, MGST2, MGST3, MID1IP1, MISP3, MITF, MMP24OS, MNS1, MPC2, MPST, MRPL32, MRPL37, MRPL57, MSLN, MSMO1, MSRB1, MSRB2, MST1, MT-ATP6, MT-CO1, MT-CO2, MT-CO3, MT-CYB, MT-ND1, MT-ND2, MT-ND3, MT-ND4, MT-ND4L, MT-ND5, MT1E, MT1F, MT1G, MT1H, MT1M, MT1X, MT2A, MTCH2, MYL12B, MYL6, MYO6, NDFIP2, NDUFA1, NDUFA2, NDUFA5, NDUFAF3, NDUFB10, NDUFB9, NDUFC1, NDUFS7, NEU1, NHERF1, NINJ1, NIPSNAP1, NIT2, NOP10, NPC2, NR2F6, NUCB1, OCEL1, OCIAD2, ODC1, OGG1, ORAI3, P2RX4, PAIP2B, PALM, PARD6B, PAX8, PBLD, PCBD1, PCBP1, PCK1, PCK2, PCSK1N, PDGFA, PDLIM1, PDZK1, PEBP1, PEPD, PGAM2, PGRMC1, PHB1, PHYHD1, PITX2, PLA2G12B, PLBD1, PLEKHA1, PLEKHB2, PLEKHJ1, PLIN2, PLLP, PLOD2, PLPP1, PMM1, PNP, PON2, PPA1, PPDPF, PPFIBP1, PPP1R14C, PPP1R16A, PPP1R1A, PRDX1, PRDX6, PRELID1, PRKAB1, PRKAR1B, PROS1, PRR13, PRR15L, PRSS8, PSAT1, PSMA2, PSME1, PTGDS, PTGR1, PTTG1IP, PXMP2, QPRT, RAB25, RAB29, RAB3IP, RAB5C, RARRES2, RBM47, RBPMS, RDH10, RDH5, REEP6, RENBP, RGL3, RGS14, RGS9, RHOA, RHOB, RHOBTB1, RHOC, RIDA, RIT1, RNF181, RNF5, RPS27L, RTKN, RTN4, S100A1, S100A10, S100A11, S100A14, S100A16, SAT1, SCP2, SCRN2, SDC4, SDHA, SDHC, SDHD, SEMA5A, SEPHS2, SERPINA1, SERPINE2, SERPINF1, SERPINF2, SERPINI1, SETD3, SH3YL1, SHC2, SIGIRR, SKAP2, SLC16A4, SLC22A5, SLC25A1, SLC25A4, SLC25A5, SLC27A2, SLC2A4RG, SLC30A1, SLC35D2, SLC37A4, SLC39A4, SLC39A5, SLC3A1, SLC3A2, SLC44A3, SLC44A4, SLC51B, SLC5A8, SLC6A13, SLC75A1, SLC7A7, SMIM1, SMIM24, SMPDL3A, SMS, SNX4, SNX7, SORBS2, SPINT1, SPINT2, SPP1, SSTR2, STARD10, STARD3NL, STEAP1, STK17A, STRADB, STX3, STXBP2, SUCLG1, SURF1, SYAP1, SYPL1, TAGLN2, TCEA3, TECR, TFEC, TGIF1, TINAG, TM7SF2, TM7SF3, TMBIM6, TMED4, TMEM141, TMEM150A, TMEM176A, TMEM176B, TMEM205, TMEM219, TMEM256, TMEM37, TMSB4X, TMT1B, TNFRSF12A, TNFSF10, TNFSF12, TOLLIP, TPT1, TRAP1, TRAPPC4, TRAPPC6A, TSPAN1, TSPAN12, TSPAN33, TST, TSTD1, TTC38, TUBA1C, TUBB4B, TUBG1, TXN, TXNDC17, TXNIP, UBL5, UCP2, UGCG, UGT2A3, UGT2B7, UGT3A1, UGT8, UQCR10, UQCRC1, USH1C, VAMP8, VAT1, VIL1, VMP1, VPS28, VPS35, VTN, YBX3, YIF1A, YWHAH, ZDHHC12, ZDHHC4, ZFP36

Column: 41467_2022_33623_MOESM4_ESM.xlsx-Cluster_2-Gene
Caption: The resulting D13 and D13 + 14 pooled replicate libraries resolved 19,956 and 15,85**2**  Supplementary Data 2
Genes (196): ACAN, AOPEP, APP, BCAT1, BOC, C12orf57, C1GALT1, C1QL1, C1QTNF3, C1orf21, CADM1, CALD1, CALU, CAPN6, CAVIN1, CCDC34, CCN1, CCND2, CD44, CDC42EP3, CDC42EP5, CDH11, CKAP4, CLDN11, CNMD, CNN3, COL11A1, COL11A2, COL12A1, COL14A1, COL1A1, COL1A2, COL27A1, COL2A1, COL6A2, COL8A1, COL8A2, COL9A1, COL9A2, COL9A3, CPE, CRTAP, CTHRC1, DAAM1, DACT1, DHRS3, DLK1, ECRG4, EEF1A1, EEF1D, EIF3H, ELN, EMILIN1, ENPP2, EPB41L2, EPYC, ERG, FABP7, FBLN1, FBLN2, FBXO2, FGFR1, FGFR2, FGFRL1, FIBIN, FOS, FOXC1, FRZB, FZD2, GAS1, GAS2, GCNT1, GDF10, GLI3, GPC3, GPM6B, GRP, GSN, HAPLN1, HMCN1, HNRNPA1, ID1, ID3, IGFBP2, IGFBP5, IL11RA, ISM1, ITGA10, ITM2A, JDP2, KLF2, LIMCH1, LMCD1, LSAMP, LUM, MAB21L2, MATN4, MDFI, MECOM, MEOX2, MEST, MEX3B, MFAP4, MGP, MIA, MMP2, MPPED2, NDRG2, NFIB, NICOL1, NPM1, OAF, P4HA1, PAPSS2, PCDH18, PCOLCE2, PDGFRA, PEG10, PHACTR2, PIEZO2, PLAC9, PMP22, POMC, PPIC, PPP1R1B, PPP3CA, PRDM6, PRELP, PRICKLE1, PTN, RARG, RCN2, RFLNA, RGCC, RGS2, RHOBTB3, RNF175, RPL10, RPL13A, RPL15, RPL18A, RPL21, RPL22, RPL27A, RPL30, RPL32, RPL34, RPL6, RPLP0, RPLP1, RPS11, RPS12, RPS13, RPS16, RPS19, RPS23, RPS24, RPS25, RPS27A, RPS3A, RPS4X, RPSA, RRBP1, S100B, SCG5, SCRG1, SELENOM, SERPINH1, SERTAD4, SETBP1, SFRP2, SIX1, SIX2, SMOC2, SNAI2, SOD3, SORBS2, SOX5, SOX6, SOX9, SPARC, SRGAP1, SRM, SSR2, STK26, THBS1, THSD4, TNS2, TPR, TRPS1, TSC22D1, TSPO, UCMA, VCAN, WWP2, ZFHX4

Column: 41467_2022_33623_MOESM4_ESM.xlsx-Cluster_3-Gene
Caption: The resulting D13 and D13 + 14 pooled replicate libraries resolved 19,956 and 15,85**2**  Supplementary Data 2
Genes (604): A4GALT, ABCC6, ABHD11, ABRACL, ACAA1, ACAA2, ACADS, ACADVL, ACAT1, ACO2, ACSM3, ACYP1, ADAMTS1, ADH6, ADI1, AFP, AGPAT2, AGT, AIFM1, AIG1, AKIRIN1, AKR1C3, ALDH1A1, AMN, ANK3, ANXA3, ANXA4, AP1M2, APLP2, APOE, ARF1, ARF6, ARHGAP18, ARHGAP29, ARHGEF28, ARID3A, ARID5B, ARL1, ARL4A, ARL6IP5, ARPC3, ASAH1, ASPH, ATOX1, ATP1B1, ATP1B3, ATP5IF1, ATP6V0B, ATP6V0E1, ATP6V1D, ATP6V1F, ATP6V1G1, ATRAID, B4GALT1, BCAP31, BCL7A, BEX2, BHLHE40, BHMT, BIN1, BKGD, BLVRA, BMP2, BMP3, BMP4, BPHL, BRI3, BSG, BTG1, BTG2, C12orf75, C19orf33, C1QTNF12, C1orf210, CALM3, CAMK2N1, CAP1, CAPG, CAPN1, CAPNS1, CAPZA2, CARHSP1, CCDC198, CCNDBP1, CCNG1, CD151, CD164, CD24, CD2AP, CD46, CD63, CD68, CD9, CDC34, CDC42, CDC42SE2, CDH16, CDH6, CDHR5, CDK2AP2, CDKN1C, CEBPD, CERS2, CERT1, CHCHD10, CHPT1, CHST13, CIAPIN1, CIB1, CIDEB, CISD1, CITED2, CKB, CLDN3, CLDN4, CLDN6, CLDN7, CLEC18A, CLEC18B, CLIC1, CLPTM1L, CLRN3, CLU, CNDP2, CNIH4, COA3, COA8, COBLL1, COL18A1, COL4A1, COL4A2, COMT, COX17, COX20, COX5A, COX5B, COX6A1, CRACR2B, CRELD1, CRYAB, CRYL1, CRYM, CRYZ, CST3, CSTB, CTDSPL, CTXN1, CUBN, CXADR, CXCL14, CXXC5, CYB5A, CYB5R3, CYBA, CYP27A1, CYS1, CYSTM1, DAB2, DAZAP2, DBI, DBNDD1, DCDC2, DCPH1, DDAH2, DDR1, DDRGK1, DDX5, DHRS7, DMTN, DNM1, DNPH1, DOK6, DPEP1, DPP4, DPY30, DSC2, DSP, DST, DSTN, DUSP9, DYNC2LI1, DYNLRB1, DYNLT1, ECH1, ECHDC2, ECHS1, ECI1, EFNA1, EGFL7, EIF1, EIF5, EIF6, ELF3, ELOVL1, ELSPBP1, EMID1, EMX2, ENPP3, ENTPD5, EPCAM, EPHX2, EPS8L2, ERBB3, ERBB4, ERI3, ERICH1, ERICH5, ERP29, ETFB, EZR, F10, FAHD1, FAM107B, FAM131C, FBRSL1, FBXL5, FGFR3, FGFR4, FHOD3, FJX1, FKBP2, FLRT3, FMC1, FMO1, FNBP1L, FOLR1, FTH1, FTL, FXYD2, GADD45A, GAL3ST1, GALM, GCA, GIPC1, GIPC2, GLOD4, GLRX, GLYATL1, GNG11, GOT1, GPD1, GPRC5C, GPX4, GRB7, GRN, GSPT1, GSTK1, GSTO1, GSTP1, GTF2H5, HAGH, HDHD3, HES1, HES4, HEXB, HGD, HIBADH, HIP1R, HLA-A, HLA-C, HMGCL, HNF1B, HOOK1, HOOK2, HOXA9, HOXB7, HOXB8, HOXD1, HOXD8, HPN, HSPB1, ID4, IER2, IER3IP1, IER5L, IGFBP7, IL32, IMPA2, IRX1, IRX3, IRX5, ITM2B, ITPRID2, JAG1, JAK1, JUN, JUNB, JUP, KCNJ15, KCNJ16, KGD4, KIF12, KIF21A, KIF9, KLF5, KLF6, KRT18, KRT19, KRT8, KRTCAP2, LACTB2, LAMA1, LAMB1, LAMTOR2, LAMTOR5, LAPTM4B, LDAF1, LDHB, LGALS2, LGMN, LHX1, LLGL2, LMAN2, LMBRD1, LMO4, LPCAT3, LRPAP1, LRRC19, LRRK2, LSR, MAF1, MAP1LC3B, MAP7, MARCHF9, MARVELD3, MBD2, MCUR1, MDH1, MET, METRNL, METTL9, MGAT4B, MGLL, MGST3, MIA2, MID1IP1, MINDY2, MITF, MKNK2, MLEC, MOB3B, MPC2, MRPL32, MSRB1, MSRB2, MST1, MT-ATP6, MT-CO2, MT-CO3, MT-CYB, MT-ND1, MT-ND2, MT-ND3, MT-ND4, MT-ND4L, MT-ND5, MTSS1, MVP, MXRA8, MYEF2, MYL12A, MYL12B, MYL6, MYO6, NAT14, NDFIP1, NDFIP2, NDUFA5, NDUFB10, NDUFB4, NDUFB9, NDUFC1, NECTIN2, NEU1, NFKBIA, NHERF1, NIPSNAP1, NIT2, NOP10, NPC2, NR2F6, NUCB1, NUMB, OCIAD2, ODC1, ORMDL2, OTUD1, P2RX4, P4HTM, PALM, PARD6B, PATJ, PAWR, PAX2, PAX8, PBLD, PCBD1, PCBP1, PCSK1N, PDGFA, PDLIM1, PDZK1, PERP, PFN1, PGF, PGRMC1, PITX2, PLBD1, PLEKHA1, PLEKHB2, PLEKHJ1, PLIN2, PLLP, PLOD2, PLP2, PLPP1, PMM1, PNP, PODXL2, PON2, POU3F3, PPDPF, PPFIBP1, PPP1R14C, PPP1R15A, PPP1R16A, PPP1R1A, PPP1R9A, PRDX1, PRKAB1, PRR13, PRR15L, PRSS8, PSMA2, PSME1, PTGR1, PTPN13, PTTG1IP, QPRT, RAB25, RAB3IP, RASSF6, RASSF7, RBM47, RBPMS, RDH10, RDH11, REEP5, REXO2, RGL3, RGS14, RGS9, RHOA, RHOB, RHOBTB1, RHOC, RIDA, RIT1, RNF181, RNF5, RPAIN, RTKN, RTL8A, RTN3, RTN4, S100A10, S100A11, S100A14, S100A16, SAT1, SCP2, SDC4, SDCBP, SEC23B, SELENOK, SEMA5A, SEPHS2, SERPINA1, SERPINE2, SERPINF2, SESTD1, SETD3, SH3YL1, SHC2, SHISA5, SIGIRR, SIM1, SINHCAF, SKAP2, SKIL, SLC16A4, SLC25A4, SLC25A5, SLC27A2, SLC35D2, SLC37A4, SLC39A1, SLC39A4, SLC39A5, SLC3A1, SLC44A3, SLC44A4, SLC5A8, SLC6A13, SLC75A1, SMIM24, SMS, SMTNL2, SNCA, SNX29, SNX4, SNX7, SORBS2, SOX4, SPATS2L, SPINT1, SPINT2, SPP1, SPSB3, SQSTM1, SRSF5, STAP2, STARD10, STARD3NL, STRADB, STX3, STXBP2, SUMF2, SUPT4H1, SYAP1, SYNE2, SYPL1, TAGLN2, TAX1BP1, TECR, TGIF1, TINAG, TM7SF2, TMBIM6, TMED4, TMED5, TMEM123, TMEM125, TMEM150A, TMEM176A, TMEM176B, TMEM179B, TMEM205, TMEM219, TMEM37, TMEM38B, TMEM50A, TMEM59, TMSB10, TMSB4X, TNFRSF12A, TNFSF10, TP53I13, TPM1, TPM3, TRAM1, TRAPPC4, TRAPPC6A, TRIM24, TSG101, TSPAN1, TSPAN12, TSPAN33, TST, TSTD1, TUBA1C, TUBB2B, TUBB4B, TXN, TXNDC12, TXNDC17, TXNIP, UBAC2, UBL5, UGCG, UGT2B7, UGT8, UNCX, UQCR10, VAMP3, VAMP8, VAT1, VAV3, VIL1, VMP1, VPS28, VPS35, YBX3, YPEL2, YWHAH, YWHAZ, ZBTB20, ZDHHC12, ZDHHC4, ZFP36, ZFP36L2, ZFYVE21, ZNF704, ZNF83
